Source: Rummagene, which extracts columns of genes from supplementary tables. Genes are given as human symbols even where the study used another organism, and not in the table's order.

Genes (14): ATF4, CCN2, CD44, CXCR4, DDIT3, EGF, GAPDH, HSPA5, LOX, MMP3, SPP1, THBS1, VCAM1, VEGFA
Column: ADVS-10-2303711.nxml--Genes
Caption: technique ∆∆C t method was used to calculate and normalize relative gene expressions. Table **2**  Primer sequences usedForwardHomo sapiensCD44CTGFTHBS1SPP1VEGFAEGFVCAM1MMP3CXCR4LOXATF4CHOPRTN1AGRP78GAPDHMus musculusTNF‐αIL‐1βIL‐6TGF‐β1

Paper: PMC10602550
